Paper: PMC4287352
Gene lists read by software from the paper's tables and supplementary files (Rummagene). Names were converted to human gene symbols, whatever the organism studied; row order is not kept.

Column: pgen.1004898.s017.pdf-0-Unnamed_0
Caption: genes as key regulators in the CTRL group and 126 in the COPD group (**S8**)  67 key regulators in CTRL lung tissues that regulated a large number of downstream genes.(PDF)  Click here for additional data file
Genes (39): GAK, NHLRC3, SCRN2, RARG, WWP1, HTRA2, ARFGEF1, SLC51A, PRKD3, PLXNB2, ATN1, FBXW7, NAT14, PRKAA2, ATG16L2, COL12A1, SPA17, EML3, PSENEN, TTC16, DDX31, SP3, TMED3, BAG6, FOXK2, SETD1B, WDR90, SEMA4F, CPNE8, SACK1H, DNAAF5, GIGYF1, EPAS1, ARRDC1, NHLRC4, SATB2, INPPL1, ERGIC3, MAP4K4

Column: pgen.1004898.s017.pdf-1-ELL3
Genes (26): ZEB2, RAB5B, RNF31, CLXN, PPP2R5D, GNB2, RGCC, ZBTB9, YOD1, MORN1, FOXJ1, PCGF2, MOB1B, EN2, SCAF8, PITPNM1, TBCD, NFYC, KLHL22, LIG4, ZYX, OSGIN2, LRP1, REPIN1, ARHGEF10, HOOK2

Column: pgen.1004898.s019.pdf-0-Unnamed_0; pgen.1004898.s020.pdf-0-Unnamed_0
Caption: ACSF3, SELO, and EPAS1, significantly correlated with all 5 disease severity phenotypes (Fig. 4A; **S10 Table**)  Correlation between key regulators' methylation levels in promoter regions in COPD lung tissues and COPD severity Traits.(PDF)  Click here for additional data file
Genes (24): SETBP1, SELENOO, SRI, ZFYVE26, ADRM1, ACSF3, SCRIB, THOP1, TEX30, PEX39, TSGA10, GAK, MED16, NUDT16L1, ABHD14B, CLCN7, PMPCA, DNAJA1, MATK, DEDD2, DAGLB, SSNA1, SEC16A, ALG12

Column: pgen.1004898.s019.pdf-1-PLXNB2; pgen.1004898.s020.pdf-1-PLXNB2
Genes (28): MAP3K8, DDX59, FIP1L1, B4GALT7, JMJD1C, COASY, EPAS1, TMEM102, RPS6, MVD, NCAPD2, AXIN1, PAX9, ERGIC2, TMEM42, CACTIN, FLI1, HINT2, FKBP7, ATAD1, YOD1, NEK8, FOXK2, BRD9, MOB3A, NCLN, CMSS1, NADSYN1

Column: pgen.1004898.s019.pdf-2-EFNA3; pgen.1004898.s020.pdf-2-EFNA3
Genes (27): AASDHPPT, PPP1CA, UCKL1, SPHK2, CSDE1, BLOC1S5, AASS, DNAH3, REV3L, IFIH1, COQ5, ZC3H18, MEN1, PCYT2, MAP3K7, SLC4A2, CCNA1, TMC6, CGGBP1, USP46, RUNX1T1, EZR, PHAF1, MRPL12, HAS2, RBM8A, EXOC8

Column: pgen.1004898.s019.pdf-3-WDR83; pgen.1004898.s020.pdf-3-WDR83
Genes (27): FAT4, IFT140, RNH1, UAP1L1, TMCO6, HNRNPF, PAXX, BCL3, RPH3AL, DOT1L, GALNS, TRMT10C, HENMT1, MYCBP2, MATR3, BRAT1, EXOC5, EXOSC8, GCFC2, ASCL2, HMGN4, TRAP1, TUBGCP2, PROSER1, EOMES, GOLGA5, HOXA7

Column: pgen.1004898.s019.pdf-4-KEAP1; pgen.1004898.s020.pdf-4-KEAP1
Genes (13): ETF1, GPR108, MRPL38, JMJD8, EIF2AK1, DNAJC2, KHSRP, MIPOL1, SLC7A7, PPIL6, NDUFS7, NCSTN, DNAAF5

Column: pgen.1004898.s018.pdf-0-Unnamed_0
Caption: genes as key regulators in the CTRL group and 126 in the COPD group (S8–**S9 Tables**)  126 key regulators in COPD lung tissues that regulated a large number of downstream genes.(PDF)  Click here for additional data file
Genes (39): RPS6, NADSYN1, SEC16A, SRI, PLXNB2, SELENOO, HINT2, MOB3A, ALG12, SETBP1, NCAPD2, DNAJA1, ADRM1, CMSS1, SCRIB, ABHD14B, TEX30, THOP1, CLCN7, JMJD1C, DAGLB, MED16, NUDT16L1, ATAD1, COASY, TMEM102, TSGA10, PEX39, DEDD2, FOXK2, ZFYVE26, PAX9, EPAS1, SSNA1, MATK, CACTIN, ACSF3, GAK, PMPCA

Column: pgen.1004898.s018.pdf-1-NCLN
Genes (42): TMEM42, MRPL12, AXIN1, ZC3H18, FLI1, MEN1, MAP3K7, FIP1L1, TMC6, EZR, CGGBP1, MVD, HAS2, PPP1CA, PAXX, EXOC8, ERGIC2, UCKL1, EFNA3, CSDE1, SLC4A2, BLOC1S5, AASS, FKBP7, DDX59, YOD1, USP46, PCYT2, RUNX1T1, DNAH3, NEK8, IFIH1, PHAF1, AASDHPPT, SPHK2, BRD9, WDR83, CCNA1, REV3L, RBM8A, COQ5, B4GALT7

Column: pgen.1004898.s018.pdf-2-C2orf3
Genes (38): GALNS, GOLGA5, DNAAF5, TRMT10C, KHSRP, KEAP1, RPH3AL, HMGN4, IFT140, HENMT1, TMCO6, MYCBP2, FAT4, BRAT1, EOMES, MATR3, HOXA7, EXOC5, NDUFS7, UAP1L1, BCL3, EIF2AK1, TRAP1, DNAJC2, DOT1L, RNH1, PROSER1, EXOSC8, MRPL38, PPIL6, HNRNPF, GPR108, NCSTN, MIPOL1, ETF1, SLC7A7, ASCL2, JMJD8

Column: pgen.1004898.s021.pdf-0-Unnamed_0
Caption: the downstream genes of EPAS1 significantly overlap with this emphysema severity associated gene set (**S12 Table**)  Overlap between downstream genes of key regulators in COPD lung tissues and COPD emphysema signature in mouse.(PDF)  Click here for additional data file
Genes (36): HINT2, RPS6, MATK, DEDD2, NUDT16L1, ADRM1, ACSF3, MED16, SRI, NCAPD2, DAGLB, JMJD1C, GAK, SELENOO, COASY, TEX30, PLXNB2, ALG12, THOP1, EPAS1, SSNA1, ABHD14B, SCRIB, ZFYVE26, SEC16A, CMSS1, ATAD1, CLCN7, PEX39, TSGA10, PAX9, NADSYN1, DNAJA1, PMPCA, SETBP1, MOB3A

Column: pgen.1004898.s021.pdf-1-TMEM102
Genes (39): CCNA1, PCYT2, ERGIC2, MAP3K7, NCLN, FOXK2, EFNA3, AASDHPPT, RBM8A, TMEM42, FIP1L1, MRPL12, RUNX1T1, MAP3K8, CGGBP1, USP46, IFIH1, UCKL1, NEK8, TMC6, CSDE1, FLI1, BLOC1S5, BRD9, EXOC8, B4GALT7, ZC3H18, MVD, SPHK2, DNAH3, REV3L, HAS2, CACTIN, PPP1CA, FKBP7, YOD1, AASS, AXIN1, DDX59

Column: pgen.1004898.s021.pdf-2-SLC4A2
Genes (39): EZR, EXOC5, GALNS, MRPL38, TRAP1, FAT4, TRMT10C, HMGN4, IFT140, HENMT1, COQ5, ASCL2, TMCO6, WDR83, MEN1, PAXX, TUBGCP2, EIF2AK1, SLC7A7, EXOSC8, BCL3, DOT1L, EOMES, PROSER1, DNAAF5, BRAT1, HOXA7, MYCBP2, GOLGA5, GCFC2, UAP1L1, PHAF1, RPH3AL, GPR108, KEAP1, HNRNPF, RNH1, MATR3, MIPOL1

Column: pgen.1004898.s021.pdf-3-NDUFS7
Genes (6): JMJD8, NCSTN, KHSRP, ETF1, PPIL6, DNAJC2
